Paper: PMC7089985
Gene lists read by software from the paper's tables and supplementary files (Rummagene). Names were converted to human gene symbols, whatever the organism studied; row order is not kept.

Column: 41598_2020_62189_MOESM2_ESM.xlsx-GTEx-Gene_symbol
Caption: Supplementary data
Genes (5): GLYCTK GNL3 ITIH4 NEK4 PPM1M

Column: 41598_2020_62189_MOESM2_ESM.xlsx-Fig_2_plot_A-geneSymbol; 41598_2020_62189_MOESM2_ESM.xlsx-Fig_2_plot_D-geneSymbol; 41598_2020_62189_MOESM2_ESM.xlsx-Fig_3_plot_A-geneSymbol; 41598_2020_62189_MOESM2_ESM.xlsx-Fig_3_plot_C-geneSymbol
Caption: Supplementary data
Genes (7): DNAH1 GLT8D1 ITIH3 NISCH PBRM1 SFMBT1 STAB1

Column: 41598_2020_62189_MOESM2_ESM.xlsx-Fig_S2-gene
Caption: Supplementary data
Genes (6): DNAH1 GLT8D1 NISCH PBRM1 SFMBT1 STAB1
